Gene lists read by software from the paper's tables and supplementary files (Rummagene). Names were converted to human gene symbols, whatever the organism studied; row order is not kept.

Genes (34): ACACA, ACTN4, AGFG1, CAP1, CAPN1, CD2AP, CDK12, CEP170, CLIP1, COPS2, COPS3, COPS4, CTPS2, CUL2, DDB1, EIF4A2, ENAH, EPB41, FUBP1, GRB2, HSD17B4, JMJD1C, LGALS3, MAPK1, MYH10, PRKACA, PUS7, RANBP3, RTF1, SEPTIN7, SEPTIN9, SMS, TJP1, UBE2K
Column: mmc6.xlsx-Base_random_35_Cys-Gene_names_primary
Caption: Multimedia component 6

Genes (69): APPL1, ARF5, ARFGAP1, ARID1B, ARID3A, ASH2L, CAMK2D, CARHSP1, CBX3, CDK16, CFL1, CPS1, CPSF7, CYB5R4, DBN1, DDX1, DHX15, EEF1E1, EGLN1, EIF4A3, FAF1, FASN, FKBP2, FXR1, GFPT1, GLRX3, GNPNAT1, GSK3B, GSTZ1, HAT1, HNF4A, IDI1, IMPDH2, KDM1A, KIF5B, LMNA, LMNB1, MAD2L1, MPST, OLA1, OTUB1, PCBP1, PCCA, PDIA4, PDIA6, PDZK1, PIR, PPIA, PPM1A, PPM1B, PRDX1, PRMT3, PTGES3, PTPN1, RAB32, RAB35, RIOX2, RPRD1B, SPR, SRC, SRM, SRPK2, STK24, STK4, TRAF2, TXNDC12, TXNDC5, TXNRD1, USP5
Column: mmc6.xlsx-Hit_random_70_Cys-Gene_names_primary
Caption: Multimedia component 6

Genes (7): CAMK2D, CDK16, GSK3B, SRC, SRPK2, STK24, STK4
Column: mmc6.xlsx-Kinase_Cys-Gene_names_primary
Caption: Multimedia component 6

Genes (310): AAMP, AARS1, AASS, ABCF1, ACAA1, ACO1, ACSS2, ACSS3, ADI1, ADO, ADRM1, AKR1B1, ALDH18A1, ALDH1B1, ALDH1L2, ALDH4A1, ALDH5A1, AMBP, ANKRD28, APEX1, APPL1, ARF4, ARF5, ARF6, ARFGAP1, ARGLU1, ARID1B, ARID3A, ARL2, AS3MT, ASH2L, ASS1, ATE1, ATG5, BAG2, BDH2, C1QBP, CAD, CAMK2D, CARHSP1, CARNMT1, CBS, CBX3, CCN2, CDK16, CFI, CFL1, CHKA, CHORDC1, CMBL, CMPK1, CNOT12, CPNE1, CPS1, CPSF3, CPSF7, CRK, CRKL, CRYL1, CSE1L, CTCF, CTNNBL1, CYB5R4, CZIB, DARS1, DBN1, DDX1, DDX39A, DDX49, DDX6, DGUOK, DHX15, DHX38, DIMT1, DPH2, DTYMK, EEF1E1, EEF2, EGLN1, EIF3G, EIF3H, EIF4A3, EIF4E, EIF4E2, EIF5A, EMC8, ENO1, EPS15L1, ERO1A, ETNK1, EXOSC1, F2, FAF1, FASN, FHL3, FKBP14, FKBP2, FOXRED1, FSCN1, FXR1, GALE, GCC2, GCLC, GCLM, GFPT1, GLMN, GLRX3, GNPNAT1, GPD1L, GRPEL1, GSK3B, GSTZ1, GTPBP3, HAT1, HBS1L, HDAC6, HNF4A, HNRNPF, HNRNPU, HRC, HSP90AB1, HSPA4, HTATSF1, IDH2, IDI1, IGFBP1, IMPDH2, IPO11, IPO4, ITSN1, KANK1, KARS1, KDM1A, KHDC4, KIF5B, KTN1, LIMS1, LLGL2, LMNA, LMNB1, LMNB2, LPP, LYAR, LYPLAL1, MAD2L1, MAEA, MAP4K5, MARS2, MBNL1, MIER1, MINDY3, MPI, MPST, MTHFD1, MTHFD1L, MTPN, MYO6, NAE1, NANS, NARS1, NDUFA2, NDUFS1, NIT2, NKX2-2, NMD3, NOL11, NQO1, NT5C3B, NTPCR, OLA1, OPLAH, OTUB1, PA2G4, PAH, PAK1IP1, PANK4, PAPOLA, PARD6B, PCBP1, PCBP2, PCCA, PCK2, PDIA4, PDIA6, PDLIM2, PDZK1, PFN1, PFN3, PHPT1, PHYHD1, PHYHIPL, PIR, PLPBP, PML, PMM1, PMM2, PMPCB, POLR2I, PPIA, PPIP5K2, PPM1A, PPM1B, PPM1F, PPP2R1A, PRDX1, PRDX3, PRDX5, PRDX6, PRMT1, PRMT3, PRPF19, PTBP1, PTGES3, PTPN1, PWP1, RAB11FIP1, RAB13, RAB23, RAB32, RAB35, RAB3B, RABEP1, RACK1, RANGAP1, RBM12, RBM22, RHEB, RIOK2, RIOX2, RNF113A, RNF114, RNH1, RPRD1B, RRAS2, RTCA, RTCB, RTF2, SAE1, SAR1A, SAR1B, SCRN1, SDF4, SENP6, SERPINB9, SETD3, SF3B3, SGTA, SGTB, SHTN1, SLC3A2, SPATA20, SPOCK2, SPR, SRC, SRM, SRPK2, ST13, STAM2, STIP1, STK24, STK4, SUCLG1, SUCLG2, SUMF1, SYNE2, TAGLN2, TARS1, TARS2, TBC1D24, TBCD, TDRD6, TIA1, TK1, TLK1, TLN2, TMF1, TRAF2, TRMT10C, TRMT61B, TTC1, TTC38, TUFM, TXNDC12, TXNDC5, TXNRD1, TXNRD2, UBA1, UBA2, UBA3, UBE2I, UBE2Q1, UBLCP1, UBR7, UCK2, UQCRH, USP24, USP5, VIL1, VPS29, WASHC4, WDR82, WTAP, XPO1, XPO4, YEATS4, YWHAQ, ZC3HC1, ZNF622, ZNF768, ZNF787
Column: mmc5.xlsx-Sup_Data_1-Gene_names_primary
Caption: Multimedia component 5

Paper: PMC6439307
